Paper: PMC11341472
Source: Rummagene, which extracts columns of genes from supplementary tables. Genes are given as human symbols even where the study used another organism, and not in the table's order.

Column: Data_Sheet_1.docx-1-Unnamed_0
Genes (63): ACAN, AIF1, ANGPT2, ASPNAT, CHRDL2, CHRNA9, CHST13, CLEC2A, COMP, CR1, CRABP1, CSTA, CXCL5, DLK1, DSC1, ECEL1, EFNA5, ERAP2, FMO1, GBP6, GPRC5A, GSDMA, HFE, HMSD, HOXD13, IL18, ILDR2, IVL, KL, KRABD1, KRTAP1-5, KRTAP9-9, LHX8, LOC124902474, LRRC61, LXN, MCF2L, MMP13, NAALADL1, NKAPL, NLRP2, NPTX1, PEAR1, PI16, PSCA, PSG4, PSG9, PTPN20, RASIP1, SFRP4, SLC47A2, SLC7A2, SPINK13, TAGLN3, TCF21, TCN1, TDRD9, TLL1, TOX, TP53TG3D, TRPM8, UNC5D, XKR9
